Paper: PMC6625142
Gene lists read by software from the paper's tables and supplementary files (Rummagene). Names were converted to human gene symbols, whatever the organism studied; row order is not kept.

Column: MGG3-7-e00751-s001.docx-0-Gene
Caption: impact and potential disorders. The full report from OneOme can be seen in Table **S1**  Click here for additional data file
Genes (23): COMT CYP1A2 CYP2B6 CYP2C19 CYP2C9 CYP2D6 CYP3A5 CYP4F2 DPYD DRD2 F2 F5 GRIK4 HLA-A HLA-B HTR2C IFNL4 NUDT15 OPRM1 SLC6A4 TPMT UGT1A1 VKORC1
